Source: Rummagene, which extracts columns of genes from supplementary tables. Genes are given as human symbols even where the study used another organism, and not in the table's order.

Genes (9): ACP5, B2M, CSF1, IL17A, IL1B, IL6, TNFRSF11A, TNFRSF11B, TNFSF11
Column: SJI-103-e70094.nxml-TABLE_1-Ensemble_gene_ID

Paper: PMC12831644
